Gene lists read by software from the paper's tables and supplementary files (Rummagene). Names were converted to human gene symbols, whatever the organism studied; row order is not kept.

Genes (478): ABCG2, ACADS, ADAMDEC1, ADAMTSL1, ADH1C, ADH6, ADRA2A, ADTRP, AHCYL2, AIFM3, AJUBA, AKAP19, AKAP7, AKR1B10, AKR1C3, AMN, AMPD1, ANGPTL4, ANKRD37, ANLN, ANO7, ANPEP, AOC1, AQP8, ARHGAP11A, ARHGAP44, ARL14, ASB9, ATOH1, ATP11A, ATP2A3, ATP8B1, B3GALT1, B3GALT5, B3GNT6, B3GNT7, B4GALNT2, B4GALNT4, BCAS1, BCL2L12, BEST2, BEST4, BHLHA15, BHLHE40, BMAL2, BMP4, BNIP3, BRINP3, BTNL3, BTNL8, BUB1, BUB1B, C11orf86, C1orf115, C2CD4A, C3orf85, CA1, CA12, CA2, CA4, CA7, CA9, CAPN13, CASP5, CBX2, CCL19, CCL28, CCN5, CCNB1, CD163L1, CD177, CD27, CD48, CD79A, CD79B, CDC25B, CDC45, CDCA3, CDH3, CDHR2, CDHR5, CDK1, CDKN2A, CDKN2B, CDKN3, CEACAM7, CEMIP, CENPF, CENPN, CEP55, CES2, CES3, CHGA, CHP2, CHST5, CITED4, CKAP2, CKS2, CLC, CLCA1, CLCA4, CLDN1, CLDN2, CLDN23, CLDN8, CLEC10A, CMBL, COXFA4L3, CPA3, CPM, CR2, CSE1L, CST1, CTSG, CWH43, CXCL11, CXCL16, CXCL17, CYP4F12, DBNDD1, DERL3, DGAT2, DHRS11, DHRS9, DNASE1L3, DPP10, DUSP4, EAF2, ECT2, EDIL3, EDN3, EFNA1, EIF4EBP1, ENC1, ENO2, ENTPD5, ENTPD8, EPHX4, EPOP, ESM1, ETHE1, ETV4, ETV7, EYA2, F2RL2, F3, FABP1, FABP2, FAM3D, FCGBP, FCRL5, FGFRL1, FMO5, FOSL1, FOXM1, FRRS1, FSCN1, FSIP1, FUCA1, FXYD3, GAL, GALNT8, GBP1, GCG, GCNT2, GCNT3, GDF15, GDPD3, GGT6, GJB4, GLS2, GNE, GOLT1A, GPA33, GPAT3, GPR15, GPR15LG, GPT, GRB7, GRHL1, GRIN2D, GSTA1, GUCA2A, GUCA2B, H2AC25, H2BC11, H2BC17, H2BC26, H3C14, H3C15, HAGHL, HAPLN1, HAVCR1, HEPACAM2, HHIP, HHLA2, HILPDA, HJURP, HKDC1, HMGA1, HMGCS2, HPGD, HPGDS, HS6ST2, HSD11B2, IFITM1, IFITM3, IGLL5, IGSF9B, IL16, IL1R2, IL23A, IL33, IQANK1, IQGAP3, IRAG2, IRF4, IRX2, ISX, ITGA2, ITLN1, ITM2C, JCHAIN, KCNA3, KIF20A, KIF23, KLF4, KLK1, KLK6, KRT17, KRT20, L1TD1, LARGE2, LAX1, LDHB, LDHD, LEFTY1, LEMD1, LGALS2, LGALS4, LGALS9B, LGALS9C, LIF, LPCAT1, LRRC19, LRRC26, LRRC31, LY6E, LY9, LYPD8, MADCAM1, MALL, MB, MCM10, MCM2, MDFI, MDK, ME1, MEP1A, MEP1B, MIER3, MMP28, MMP3, MOGAT2, MROH6, MS4A12, MSX2, MT1F, MT1G, MT1H, MTHFD1L, MTMR11, MUC4, MUSTN1, MYBL2, MYC, MYO1A, MZB1, NAAA, NAT2, NCAPH, NEBL, NEK2, NEU4, NEURL1, NFE2L3, NME4, NPY1R, NR1H4, NR3C2, NR5A2, NT5DC2, NUSAP1, NXPE1, NXPE4, ORC6, OTOP2, PACSIN3, PADI2, PAFAH1B3, PAPSS2, PAQR4, PAQR5, PAQR8, PBLD, PCDH20, PHF19, PHGDH, PHGR1, PHLDA1, PIGR, PITX1, PIWIL1, PKIB, PKMYT1, PLA2G10, PLAAT2, PLAAT3, PLAC8, PLCE1, PLCG2, PLK1, PNOC, POLR1G, POU2AF1, PPM1H, PPP1R14C, PPP1R14D, PRKACB, PROM2, PRR7, PRSS22, PSAT1, PTGDS, PTGER4, PTTG1, PYY, RBP4, RBPMS, REEP6, REP15, RETNLB, REXO2, RFC3, RHBDL2, RHEX, RMDN2, RNF152, RPL22L1, RRM2, S100A11, S100P, SACK1D, SAPCD2, SCARA5, SCD, SCGB2A1, SCIN, SCNN1B, SCNN1G, SCUBE2, SDCBP2, SELENBP1, SELENOP, SEMA6D, SERPINB5, SFTA2, SGK1, SGK2, SH2D7, SHH, SHMT2, SI, SIM2, SKA3, SLAMF7, SLC16A9, SLC17A4, SLC17A9, SLC25A34, SLC26A2, SLC26A3, SLC28A2, SLC29A1, SLC38A4, SLC38A5, SLC39A5, SLC4A4, SLC51A, SLC51B, SLC60A1, SLC6A14, SLC7A11, SLC7A5, SLC9A2, SLC9A3, SLCO1B3, SMPD3, SMPDL3A, SNTB1, SOX9, SPECC1, SPIB, SPTBN2, SRI, SST, ST6GALNAC1, STC2, STRIP2, SUGCT, SULT1A1, SULT1A2, SULT1B1, SULT1C2, SYTL2, TACC3, TBL2, TCN1, TDP2, TEAD4, TENT5C, TESC, TFCP2L1, TFF1, TIMP1, TINAG, TKT, TMEM171, TMEM236, TMEM253, TMEM37, TMEM72, TMEM82, TMIGD1, TMPRSS2, TMPRSS3, TMT1A, TNC, TNFRSF12A, TNFRSF17, TPH1, TPSAB1, TPSB2, TPSG1, TPX2, TRIB3, TRIM29, TRIP13, TRNP1, TROAP, TRPM6, TSPAN1, TSPAN7, TUBAL3, TYRO3, UBE2C, UBE2S, UBE2T, UGDH, UGP2, UGT1A10, UGT1A8, UGT2A3, UGT2B15, UGT2B17, UHRF1, ULBP2, URAD, USP2, VIPR1, VPREB3, VSIG2, WARS1, WDR72, WFDC2, WSCD1, ZG16, ZNG1E
Column: 41598_2021_93531_MOESM4_ESM.xlsx-GE_CRC_vs_NT-fold2_0_rawp0_05-Supplementary_table_1_Differentially_expressed_mRNAs_in_CRC_vs_NT_tissue_2_0_FC_p_0_05
Caption: total RNA sequencing. Patients’ characteristics and information on tumor site are shown in Table **1**  Supplementary Table S1

Genes (250): ABCG2, ACADS, ADAMDEC1, ADRA2A, AIFM3, AJUBA, AKAP19, ANGPTL4, ANKRD37, ANLN, ARHGAP11A, ARL14, ATP11A, B3GALT5, B4GALNT4, BCL2L12, BEST2, BEST4, BHLHE40, BNIP3, BTNL3, BTNL8, C2CD4A, CA12, CA9, CBX2, CCL28, CD177, CD79B, CDC25B, CDCA3, CDH3, CDHR2, CDHR5, CDK1, CDKN2A, CDKN2B, CDKN3, CEACAM7, CEMIP, CENPN, CEP55, CHP2, CHST5, CKAP2, CLDN2, CLDN23, CLDN8, CLEC10A, CMBL, CPM, CST1, CXCL11, CXCL16, CXCL17, CYP4F12, DBNDD1, DUSP4, EAF2, EDIL3, EFNA1, EIF4EBP1, ENC1, ENO2, ENTPD5, EPOP, ESM1, ETHE1, ETV4, ETV7, F2RL2, F3, FABP1, FABP2, FCRL5, FGFRL1, FOSL1, FOXM1, FRRS1, FSCN1, FSIP1, FUCA1, GBP1, GCNT2, GCNT3, GGT6, GJB4, GLS2, GNE, GOLT1A, GPR15, GPR15LG, GRHL1, GRIN2D, H3C14, H3C15, HAPLN1, HAVCR1, HEPACAM2, HILPDA, HMGA1, HPGD, HPGDS, HS6ST2, ID1, IFITM1, IFITM3, IGLL5, IGSF9B, IL16, IL23A, IL33, IQGAP3, IRF4, IRX2, ISX, ITGA2, KCNA3, KIF20A, KIF23, KLF4, KLK1, KLK6, L1TD1, LARGE2, LDHB, LEFTY1, LIF, LPCAT1, LY6E, LYPD8, MB, MCM10, MDFI, ME1, MIER3, MMP3, MOGAT2, MS4A12, MT1F, MT1G, MT1H, MTHFD1L, MTMR11, MUSTN1, MYBL2, MYC, NCAPH, NEBL, NEK2, NFE2L3, NME4, NPY1R, NR3C2, NT5DC2, NUSAP1, ORC6, OTOP2, PADI2, PAPSS2, PAQR4, PAQR8, PBLD, PHF19, PHGDH, PHLDA1, PIGR, PKIB, PLAC8, PLCE1, PLK1, POLR1G, PPM1H, PPP1R14C, PRKACB, PRR7, PRSS22, PSAT1, PTGER4, PTTG1, PYY, RBPMS, REEP6, REXO2, RFC3, RMDN2, RNF152, RPL22L1, RRM2, S100A11, SACK1D, SAPCD2, SCD, SCIN, SDCBP2, SELENOP, SEMA6D, SERPINB5, SGK1, SGK2, SHMT2, SI, SLAMF7, SLC16A9, SLC17A4, SLC17A9, SLC29A1, SLC38A4, SLC38A5, SLC4A4, SLC6A14, SLC7A11, SLC9A2, SLCO1B3, SMPD3, SOX9, SPTBN2, SST, STC2, SULT1B1, TBL2, TESC, TFCP2L1, TKT, TMEM236, TMEM253, TMPRSS2, TMPRSS3, TMT1A, TNC, TNFRSF12A, TRIB3, TRIM29, TRIP13, TRNP1, TSPAN7, TYRO3, UBE2C, UBE2S, UGT1A10, UGT2B15, UGT2B17, UHRF1, ULBP2, URAD, USP2, WARS1, WSCD1, ZG16, ZNG1E
Column: 41598_2021_93531_MOESM7_ESM.xlsx-Sheet0-Unnamed_5
Caption: prediction and the IPA manually curated database which identified many regulatory networks (supplementary table **4**)  Supplementary Table S4

Genes (247): ABCG2, ACADS, ADAMDEC1, ADRA2A, AIFM3, AJUBA, AKAP19, ANGPTL4, ANKRD37, ANLN, ARHGAP11A, ARL14, ATP11A, B3GALT5, B4GALNT4, BCL2L12, BEST2, BEST4, BHLHE40, BNIP3, BTNL3, BTNL8, C2CD4A, CA12, CA9, CBX2, CCL28, CD177, CD79B, CDC25B, CDCA3, CDH3, CDHR2, CDHR5, CDK1, CDKN2A, CDKN2B, CDKN3, CEACAM7, CEMIP, CENPN, CEP55, CHP2, CHST5, CKAP2, CLDN2, CLDN23, CLDN8, CLEC10A, CMBL, CPM, CST1, CXCL11, CXCL16, CXCL17, CYP4F12, DBNDD1, DUSP4, EAF2, EDIL3, EFNA1, EIF4EBP1, ENC1, ENO2, ENTPD5, EPOP, ESM1, ETHE1, ETV4, ETV7, F2RL2, F3, FABP1, FABP2, FCRL5, FGFRL1, FOSL1, FOXM1, FRRS1, FSCN1, FSIP1, FUCA1, GBP1, GCNT2, GCNT3, GGT6, GJB4, GLS2, GNE, GOLT1A, GPR15, GPR15LG, GRHL1, GRIN2D, H3C14, H3C15, HAPLN1, HAVCR1, HEPACAM2, HILPDA, HMGA1, HPGD, HPGDS, HS6ST2, IFITM1, IFITM3, IGSF9B, IL16, IL23A, IL33, IQGAP3, IRF4, IRX2, ISX, ITGA2, KCNA3, KIF20A, KIF23, KLF4, KLK1, KLK6, L1TD1, LARGE2, LDHB, LEFTY1, LIF, LPCAT1, LY6E, LYPD8, MB, MCM10, MDFI, ME1, MIER3, MMP3, MOGAT2, MS4A12, MT1F, MT1G, MT1H, MTHFD1L, MTMR11, MUSTN1, MYBL2, MYC, NCAPH, NEBL, NEK2, NFE2L3, NME4, NPY1R, NR3C2, NT5DC2, NUSAP1, ORC6, OTOP2, PADI2, PAPSS2, PAQR4, PAQR8, PBLD, PHF19, PHGDH, PHLDA1, PIGR, PKIB, PLAC8, PLCE1, PLK1, POLR1G, PPM1H, PPP1R14C, PRKACB, PRR7, PRSS22, PSAT1, PTGER4, PTTG1, PYY, RBPMS, REEP6, REXO2, RFC3, RMDN2, RNF152, RPL22L1, RRM2, S100A11, SACK1D, SAPCD2, SCD, SCIN, SDCBP2, SELENOP, SEMA6D, SERPINB5, SGK1, SGK2, SHMT2, SI, SLAMF7, SLC16A9, SLC17A4, SLC17A9, SLC29A1, SLC38A4, SLC38A5, SLC4A4, SLC6A14, SLC7A11, SLC9A2, SLCO1B3, SMPD3, SOX9, SPTBN2, SST, STC2, SULT1B1, TBL2, TESC, TFCP2L1, TKT, TMEM236, TMEM253, TMPRSS2, TMPRSS3, TMT1A, TNC, TNFRSF12A, TRIB3, TRIM29, TRIP13, TRNP1, TSPAN7, TYRO3, UBE2C, UBE2S, UGT2B15, UGT2B17, UHRF1, ULBP2, URAD, USP2, WARS1, WSCD1, ZG16, ZNG1E
Column: 41598_2021_93531_MOESM7_ESM.xlsx-Sheet0-Unnamed_6
Caption: prediction and the IPA manually curated database which identified many regulatory networks (supplementary table **4**)  Supplementary Table S4

Paper: PMC8280114
